Paper: PMC9099144
Gene lists read by software from the paper's tables and supplementary files (Rummagene). Names were converted to human gene symbols, whatever the organism studied; row order is not kept.

Column: DataSheet1.docx-0-Gene
Caption: Click here for additional data file
Genes (82): ABHD12, ACTG1, ADGRV1, AIFM1, BCS1L, BSND, CABP2, CDC14A, CDH23, CEP78, CHD7, CIB2, CISD2, CLDN14, CLPP, CLRN1, COL11A2, DIAPH1, ESPN, ESRRB, EYA1, EYA4, FGF3, GATA3, GIPC3, GJB2, GPSM2, GRHL2, GRXCR1, GSDME, HSD17B4, ILDR1, KCNQ1, KCNQ4, LARS2, LHFPL5, LOXHD1, LRTOMT, MARVELD2, MITF, MPZL2, MYH9, MYO15A, MYO3A, MYO6, MYO7A, OTOA, OTOF, OTOG, OTOGL, PAX3, PCDH15, PDZD7, PJVK, POU3F4, POU4F3, PRPS1, PTPRQ, RDX, S1PR2, SIX1, SLC17A8, SLC26A4, SLC52A2, SLC52A3, SLITRK6, SMPX, SOX10, STRC, TBC1D24, TECTA, TIMM8A, TMC1, TMIE, TMPRSS3, TPRN, TRIOBP, USH1C, USH1G, USH2A, WFS1, WHRN
